Paper: PMC9407881
Source: Rummagene, which extracts columns of genes from supplementary tables. Genes are given as human symbols even where the study used another organism, and not in the table's order.

Column: genes-13-01480.nxml--DEG_Gene
Caption: these miRNAs, including interacted DEGs (genes), protein ID and binding energy, are listed in **Table 2**  DEG–DEM interaction prediction. This table only shows one interaction of one DEM, i.e., part of the results. The full table is shown in the Supplementary Materials (Table S2)KDELR2STEAP4LMCD1CFLARLRRC32GPICOLEC12GRK5ARHGEF3GLIPR2CCDC50SLC11A1CXCL12MAFFTIMELESSCSRNP1
Genes (16): CSRNP1, STEAP4, SLC11A1, LRRC32, GRK5, CFLAR, KDELR2, CXCL12, CCDC50, MAFF, ARHGEF3, GPI, TIMELESS, GLIPR2, COLEC12, LMCD1
